Paper: PMC9893928 (part 2 of 3)
Source: Rummagene, which extracts columns of genes from supplementary tables. Genes are given as human symbols even where the study used another organism, and not in the table's order.

Column: Table_1.xlsx-DGEA_TC_MNP_FC2_p001-Unnamed_0
Caption: Click here for additional data file
Genes (765): ABCA1, ABRACL, ACOT7, ACP5, ACSL1, ACSL4, ACTG1, ACTN4, ADA, ADGRE5, AGTRAP, AIF1, ALDH2, ALOX5AP, ANKRD11, ANKRD33B, ANP32B, ANPEP, ANXA6, AOC1, AP1S2, APEX1, APLP2, APOBEC3A, APOC1, APOC2, APOE, APOL6, APP, AQP3, AQP9, ARAP2, AREG, ARHGAP10, ARHGAP22, ARID1B, ARID5B, ARL4C, ARPP19, ASB2, ASGR1, ATAD2, ATF5, ATOX1, ATP13A3, ATP2B1, ATP6V1G1, AXL, BACC1, BASP1, BATF3, BCAT1, BCL11A, BCL2L11, BHLHE40, BIRC3, BLVRB, BNIP3L, BST2, BTG1, C12orf75, C1QA, C1QB, C1QBP, C1QC, C1orf162, C1orf54, C5AR1, CA12, CACYBP, CADM1, CALCRL, CALHM6, CAMK2D, CAPG, CARHSP1, CBFA2T3, CCDC126, CCDC50, CCL17, CCL19, CCL2, CCL20, CCL21, CCL22, CCL23, CCL3, CCL3L1, CCL4, CCL4L2, CCL5, CCL8, CCND1, CCNL1, CCR7, CD14, CD163, CD1A, CD1C, CD1E, CD2, CD200, CD207, CD274, CD2AP, CD300E, CD302, CD36, CD37, CD40, CD44, CD5, CD52, CD55, CD58, CD59, CD69, CD70, CD74, CD80, CD83, CD86, CD93, CDH1, CDK2AP2, CEBPB, CELF2, CEMIP, CENPF, CENPW, CEP135, CEP350, CERS6, CES1, CFD, CFP, CHD3, CHML, CIITA, CKLF, CKS1B, CKS2, CLDND1, CLEC10A, CLEC12A, CLEC9A, CLIC3, CLNK, CLSPN, CMPK2, CNPY3, COX5A, COX7C, COXFA4L3, CPNE3, CPVL, CRADD, CREG1, CRIP1, CRLF2, CSF1R, CSF2RA, CSF2RB, CSF3, CSF3R, CST3, CST7, CSTA, CSTB, CTSB, CTSC, CTSD, CTSL, CTSS, CXCL1, CXCL10, CXCL11, CXCL2, CXCL3, CXCL5, CXCL8, CXCL9, CXCR3, CXCR4, CYB5A, CYB5R3, CYBB, CYP1B1, CYTH1, CYTIP, DAPP1, DBI, DCK, DCTPP1, DDAH2, DDX21, DEK, DHX36, DLL1, DNAAF1, DNASE1L3, DRAM1, DUSP1, DUSP4, DUSP5, DUSP6, DUT, EBI3, ECE1, EDN1, EEF1A1, EEF1B2, EGR1, EHD1, EIF2AK2, ELL2, EMP1, ENDOG, ENPP1, ENSA, ENTPD1, EPSTI1, EREG, ERICH1, ERRFI1, ETS1, ETS2, ETV3, EVI2B, EZR, F3, FABP5, FAM107B, FBXL5, FCER1A, FCGBP, FCGR2B, FCGR3A, FCHSD2, FCN1, FGR, FKBP1B, FLT1, FLT3, FN1, FNBP1, FNDC3B, FNIP2, FOS, FOSB, FOXP1, FPR1, FPR3, FSCN1, FTH1, FUCA1, FUZ, FYB1, FYTTD1, G0S2, GABARAPL1, GABARAPL2, GADD45A, GAS6, GBP1, GBP4, GBP5, GCSAM, GGCT, GIMAP4, GK, GLS, GLUL, GNG2, GNG5, GPBAR1, GPBP1, GPR153, GPR157, GPR183, GPR65, GPX4, GRK3, GRSF1, GSN, GSTP1, GYPC, GZMB, H1-2, H1-3, H1-5, H2AZ1, H2AZ2, H4C3, HAMP, HBEGF, HDAC9, HELLS, HERC5, HERPUD1, HES1, HES4, HIF1A, HINT1, HIVEP1, HLA-DOB, HLA-DPA1, HLA-DPB1, HLA-DQA1, HLA-DQA2, HLA-DQB1, HLA-DQB2, HLA-DRB1, HLA-DRB5, HMGB1, HMGB2, HMGN1, HMGN2, HMGN3, HMSD, HNRNPAB, HSPA8, HSPE1, ICAM1, ICAM3, ID2, IDH2, IDO1, IER2, IER3, IFI27, IFI30, IFI35, IFI44, IFI44L, IFI6, IFIT1, IFIT2, IFIT3, IFITM1, IFITM2, IFITM3, IFT25, IGLON5, IGSF6, IL15, IL18, IL1A, IL1B, IL1RN, IL22RA2, IL23A, IL24, IL32, IL3RA, IL4I1, IL6, IL7R, INHBA, INSM1, IRF1, IRF2BP2, IRF4, IRF7, IRF8, ISCU, ISG15, ISG20, ITGAE, ITGAX, ITGB1, ITGB8, ITM2B, IVNS1ABP, JAML, JCHAIN, JPT1, JUN, JUNB, KDM2B, KDM6B, KIF2A, KLF10, KLF2, KLF4, KYNU, LAD1, LAMP3, LAP3, LCP2, LDHB, LDLRAD4, LGALS2, LGALS9, LGMN, LILRA4, LILRB2, LILRB4, LIMA1, LIMCH1, LIMD2, LMNA, LRG1, LRRK2, LSM4, LSM5, LSM6, LSP1, LST1, LTA4H, LTB, LY6E, LY75, LYST, MAFB, MALT1, MAP3K1, MAP3K13, MAP3K14, MAP3K8, MAP4K4, MARCKS, MARCKSL1, MARCO, MCEMP1, MCM5, MCM7, MDFIC, MGLL, MKI67, MMP1, MMP10, MMP12, MMP14, MMP19, MMP9, MNDA, MPEG1, MPZL1, MREG, MS4A6A, MSR1, MT1E, MT1G, MT1M, MT1X, MT2A, MUCL1, MX1, MX2, MYL12A, MYO1F, MZT2A, MZT2B, NAA25, NAAA, NABP1, NAMPT, NAP1L1, NASP, NCCRP1, NCF1, NCOA7, NDE1, NDRG2, NDUFC2, NET1, NFKB1, NFKBIZ, NIBAN1, NINJ1, NKG7, NLRP3, NME1, NME2, NME4, NMRK1, NOPCHAP1, NPM1, NR4A1, NRARP, NRIP3, NRP2, NT5C3A, NT5E, NUB1, NUCKS1, NUCLEOLIN, NUP214, NUSAP1, OAS1, OAS2, OAS3, OASL, OLR1, OPN3, OSBPL8, OSM, OSTF1, OTULINL, P2RY13, P2RY14, PA2G4, PAG1, PARP14, PCLAF, PCNA, PDCD1LG2, PDE4B, PDE4DIP, PECAM1, PELI1, PHF19, PHLDA1, PID1, PIK3AP1, PKIB, PLAAT3, PLAC8, PLAUR, PLEK2, PLEKHA5, PMP22, PNRC1, POGLUT1, POU2F2, PPA1, PPBP, PPDPF, PPIF, PPM1N, PPP1R14A, PPP1R14B, PPT1, PRAM1, PRKDC, PRMT9, PRNP, PSMA3, PSMB8, PSMB9, PTCH2, PTGDS, PTGS2, PTMA, PTMS, PTPN1, PTPRE, PTTG1, PTX3, RAB11FIP1, RAB13, RAB30, RAB32, RAB7B, RAB8B, RAB9A, RALA, RAMP1, RAN, RANBP1, RASGRP2, RASSF2, RASSF4, RASSF5, RBP7, RCAN1, REL, RELB, RFTN1, RGCC, RGS1, RGS10, RGS11, RGS12, RHOB, RIGI, RIN2, RIPOR2, RNASE1, RNASEH2C, RNF144B, RNF213, RPA3, RSAD2, RUFY3, RUNX3, S100A12, S100A4, S100A8, S100A9, S100B, S1PR1, SAMD9, SAMD9L, SAMSN1, SCCPDH, SCT, SDC2, SDC4, SEC61B, SEL1L3, SELL, SEMA7A, SEPTIN6, SERPINB1, SERPINB2, SERPINF1, SERPINF2, SET, SHTN1, SIAH2, SIGLEC6, SINHCAF, SIRAL2, SLAMF1, SLAMF8, SLAMF9, SLBP, SLC11A1, SLC15A4, SLC16A10, SLC20A1, SLC25A37, SLC25A5, SLC2A3, SLC39A10, SLC39A8, SLC7A11, SLCO4A1, SLCO5A1, SMIM14, SMOX, SNAPC1, SNRNP25, SNRPB, SNRPD1, SNRPE, SNRPF, SNRPG, SNX22, SNX3, SNX31, SNX9, SOCS1, SOCS2, SOCS3, SOD1, SOD2, SOX4, SP110, SPECC1, SPIB, SPINT2, SPN, SPP1, SRGN, SRI, SRP14, SRP19, SRSF7, ST8SIA4, STAT1, STK17B, STK4, STMN1, STXBP2, SUB1, SUCNR1, SULF2, SUSD1, SUSD3, SWAP70, SYNGR2, SYNPO2, TACSTD2, TAMALIN, TAP1, TBC1D4, TBC1D8, TCF4, TCF7L2, TCTN3, TFRC, TGFBI, THBD, THBS1, TIMP1, TK1, TKT, TLR10, TM4SF1, TMEM14A, TMEM14C, TMEM176A, TMEM176B, TMPO, TMSB4X, TNF, TNFAIP2, TNFAIP3, TNFAIP6, TNFRSF1B, TNFRSF21, TNFSF10, TNFSF13B, TNFSF15, TNIP1, TNIP3, TOMM5, TOP2A, TRADD, TRAF1, TRAFD1, TREM1, TRIM22, TRIP10, TRMT112, TRPM2, TRPM4, TSC22D1, TSPAN13, TSPAN33, TSPO, TSTD1, TUBA1A, TUBA1B, TUBA1C, TUBB, TVP23A, TXN, TXNIP, TYMP, TYMS, UBE2C, UBE2L6, UBE2S, UBXN11, UGCG, UPP1, UQCC2, USP12, USP18, VAC14, VAMP5, VAMP8, VCAN, VEGFA, VMO1, VMP1, VOPP1, VSIR, WARS1, WDFY4, WTAP, XAF1, XCR1, YWHAH, YWHAQ, ZBTB10, ZFP36, ZFP36L1, ZFP36L2, ZFYVE16, ZNF791

Column: Table_1.xlsx-DGEA_TC_MNP_FC2_p001-gene
Caption: Click here for additional data file
Genes (758): ABCA1, ABRACL, ACOT7, ACP5, ACSL1, ACSL4, ACTG1, ACTN4, ADA, ADGRE5, AGTRAP, AIF1, ALDH2, ALOX5AP, ANKRD11, ANKRD33B, ANP32B, ANPEP, ANXA6, AOC1, AP1S2, APEX1, APLP2, APOBEC3A, APOC1, APOC2, APOE, APOL6, APP, AQP3, AQP9, ARAP2, AREG, ARHGAP10, ARHGAP22, ARID1B, ARID5B, ARL4C, ARPP19, ASB2, ASGR1, ATAD2, ATF5, ATOX1, ATP13A3, ATP2B1, ATP6V1G1, AXL, BACC1, BASP1, BATF3, BCAT1, BCL11A, BCL2L11, BHLHE40, BIRC3, BLVRB, BNIP3L, BST2, BTG1, C12orf75, C1QA, C1QB, C1QBP, C1QC, C1orf162, C1orf54, C5AR1, CA12, CACYBP, CADM1, CALCRL, CALHM6, CAMK2D, CAPG, CARHSP1, CBFA2T3, CCDC126, CCDC50, CCL17, CCL19, CCL2, CCL20, CCL22, CCL3, CCL3L1, CCL4, CCL4L2, CCL5, CCL8, CCND1, CCNL1, CCR7, CD14, CD163, CD1A, CD1C, CD1E, CD2, CD200, CD207, CD274, CD2AP, CD300E, CD302, CD36, CD37, CD40, CD44, CD5, CD52, CD55, CD58, CD59, CD69, CD70, CD74, CD80, CD83, CD86, CD93, CDH1, CDK2AP2, CEBPB, CELF2, CEMIP, CENPF, CENPW, CEP135, CEP350, CERS6, CES1, CFD, CFP, CHD3, CHML, CIITA, CKLF, CKS1B, CKS2, CLDND1, CLEC10A, CLEC12A, CLEC9A, CLIC3, CLNK, CLSPN, CMPK2, CNPY3, COX5A, COX7C, COXFA4L3, CPNE3, CPVL, CRADD, CREG1, CRIP1, CRLF2, CSF1R, CSF2RA, CSF2RB, CSF3, CSF3R, CST3, CST7, CSTA, CSTB, CTSB, CTSC, CTSD, CTSL, CTSS, CXCL1, CXCL10, CXCL11, CXCL2, CXCL3, CXCL5, CXCL8, CXCL9, CXCR3, CXCR4, CYB5A, CYB5R3, CYBB, CYP1B1, CYTH1, CYTIP, DAPP1, DBI, DCK, DCTPP1, DDAH2, DDX21, DEK, DHX36, DLL1, DNAAF1, DNASE1L3, DRAM1, DUSP1, DUSP4, DUSP5, DUSP6, DUT, EBI3, ECE1, EDN1, EEF1A1, EEF1B2, EGR1, EHD1, EIF2AK2, ELL2, EMP1, ENDOG, ENPP1, ENSA, ENTPD1, EPSTI1, EREG, ERICH1, ERRFI1, ETS1, ETS2, ETV3, EVI2B, EZR, F3, FABP5, FAM107B, FBXL5, FCER1A, FCGBP, FCGR2B, FCGR3A, FCHSD2, FCN1, FGR, FKBP1B, FLT1, FLT3, FN1, FNBP1, FNDC3B, FNIP2, FOS, FOSB, FOXP1, FPR1, FPR3, FSCN1, FTH1, FUCA1, FUZ, FYB1, FYTTD1, G0S2, GABARAPL1, GABARAPL2, GADD45A, GAS6, GBP1, GBP4, GBP5, GCSAM, GGCT, GIMAP4, GK, GLS, GLUL, GNG2, GNG5, GPBAR1, GPBP1, GPR153, GPR157, GPR183, GPR65, GPX4, GRK3, GRSF1, GSN, GSTP1, GYPC, GZMB, H1-2, H1-3, H1-5, H2AZ1, H2AZ2, H4C3, HAMP, HBEGF, HDAC9, HELLS, HERC5, HERPUD1, HES1, HES4, HIF1A, HINT1, HIVEP1, HLA-DOB, HLA-DPA1, HLA-DPB1, HLA-DQA1, HLA-DQA2, HLA-DQB1, HLA-DQB2, HLA-DRB1, HLA-DRB5, HMGB1, HMGB2, HMGN1, HMGN2, HMGN3, HMSD, HNRNPAB, HSPA8, HSPE1, ICAM1, ICAM3, ID2, IDH2, IDO1, IER2, IER3, IFI27, IFI30, IFI35, IFI44, IFI44L, IFI6, IFIT1, IFIT2, IFIT3, IFITM1, IFITM2, IFITM3, IFT25, IGLON5, IGSF6, IL15, IL18, IL1A, IL1B, IL1RN, IL22RA2, IL23A, IL24, IL32, IL3RA, IL4I1, IL6, IL7R, INHBA, INSM1, IRF1, IRF2BP2, IRF4, IRF7, IRF8, ISCU, ISG15, ISG20, ITGAE, ITGAX, ITGB1, ITGB8, ITM2B, IVNS1ABP, JAML, JCHAIN, JPT1, JUN, JUNB, KDM2B, KDM6B, KIF2A, KLF10, KLF2, KLF4, KYNU, LAD1, LAMP3, LAP3, LCP2, LDHB, LDLRAD4, LGALS2, LGALS9, LGMN, LILRA4, LILRB2, LILRB4, LIMA1, LIMCH1, LIMD2, LMNA, LRG1, LRRK2, LSM4, LSM5, LSM6, LSP1, LST1, LTA4H, LTB, LY6E, LY75, LYST, MAFB, MALT1, MAP3K1, MAP3K13, MAP3K14, MAP3K8, MAP4K4, MARCKS, MARCKSL1, MARCO, MCEMP1, MCM5, MCM7, MDFIC, MGLL, MKI67, MMP1, MMP10, MMP12, MMP14, MMP19, MMP9, MNDA, MPEG1, MPZL1, MREG, MS4A6A, MSR1, MT1E, MT1G, MT1M, MT1X, MT2A, MUCL1, MX1, MX2, MYL12A, MYO1F, MZT2A, MZT2B, NAA25, NAAA, NABP1, NAMPT, NAP1L1, NASP, NCCRP1, NCF1, NCOA7, NDE1, NDRG2, NDUFC2, NET1, NFKB1, NFKBIZ, NIBAN1, NINJ1, NKG7, NLRP3, NME1, NME2, NME4, NMRK1, NOPCHAP1, NPM1, NR4A1, NRARP, NRIP3, NRP2, NT5C3A, NT5E, NUB1, NUCKS1, NUCLEOLIN, NUP214, NUSAP1, OAS1, OAS2, OAS3, OASL, OLR1, OPN3, OSBPL8, OSM, OSTF1, OTULINL, P2RY13, P2RY14, PA2G4, PAG1, PARP14, PCLAF, PCNA, PDCD1LG2, PDE4B, PDE4DIP, PECAM1, PELI1, PHF19, PHLDA1, PID1, PIK3AP1, PKIB, PLAAT3, PLAC8, PLAUR, PLEK2, PLEKHA5, PMP22, PNRC1, POGLUT1, POU2F2, PPA1, PPBP, PPDPF, PPIF, PPM1N, PPP1R14A, PPP1R14B, PPT1, PRAM1, PRKDC, PRMT9, PRNP, PSMA3, PSMB8, PSMB9, PTCH2, PTGDS, PTGS2, PTMA, PTMS, PTPN1, PTPRE, PTTG1, PTX3, RAB11FIP1, RAB13, RAB30, RAB32, RAB7B, RAB8B, RAB9A, RALA, RAMP1, RAN, RANBP1, RASGRP2, RASSF2, RASSF4, RASSF5, RBP7, RCAN1, REL, RELB, RFTN1, RGCC, RGS1, RGS10, RHOB, RIGI, RIN2, RIPOR2, RNASE1, RNASEH2C, RNF144B, RNF213, RPA3, RSAD2, RUFY3, RUNX3, S100A12, S100A4, S100A8, S100A9, S100B, S1PR1, SAMD9, SAMD9L, SAMSN1, SCT, SDC2, SDC4, SEC61B, SEL1L3, SELL, SEMA7A, SEPTIN6, SERPINB1, SERPINB2, SERPINF1, SERPINF2, SET, SHTN1, SIAH2, SIGLEC6, SINHCAF, SIRAL2, SLAMF1, SLAMF8, SLAMF9, SLBP, SLC11A1, SLC15A4, SLC16A10, SLC20A1, SLC25A37, SLC25A5, SLC2A3, SLC39A10, SLC39A8, SLC7A11, SLCO4A1, SLCO5A1, SMIM14, SMOX, SNAPC1, SNRNP25, SNRPB, SNRPD1, SNRPE, SNRPF, SNRPG, SNX22, SNX3, SNX9, SOCS1, SOCS2, SOCS3, SOD1, SOD2, SOX4, SP110, SPECC1, SPIB, SPINT2, SPN, SPP1, SRGN, SRI, SRP14, SRP19, SRSF7, ST8SIA4, STAT1, STK17B, STK4, STMN1, STXBP2, SUB1, SUCNR1, SULF2, SUSD1, SUSD3, SWAP70, SYNGR2, SYNPO2, TACSTD2, TAMALIN, TAP1, TBC1D4, TBC1D8, TCF4, TCF7L2, TCTN3, TFRC, TGFBI, THBD, THBS1, TIMP1, TK1, TKT, TLR10, TM4SF1, TMEM14A, TMEM14C, TMEM176A, TMEM176B, TMPO, TMSB4X, TNF, TNFAIP2, TNFAIP3, TNFAIP6, TNFRSF1B, TNFRSF21, TNFSF10, TNFSF13B, TNFSF15, TNIP1, TNIP3, TOMM5, TOP2A, TRADD, TRAF1, TRAFD1, TREM1, TRIM22, TRIP10, TRMT112, TRPM4, TSC22D1, TSPAN13, TSPAN33, TSPO, TSTD1, TUBA1A, TUBA1B, TUBA1C, TUBB, TVP23A, TXN, TXNIP, TYMP, TYMS, UBE2C, UBE2L6, UBE2S, UBXN11, UGCG, UPP1, UQCC2, USP12, USP18, VAC14, VAMP5, VAMP8, VCAN, VEGFA, VMO1, VMP1, VOPP1, VSIR, WARS1, WDFY4, WTAP, XAF1, XCR1, YWHAH, YWHAQ, ZBTB10, ZFP36, ZFP36L1, ZFP36L2, ZFYVE16, ZNF791

Column: Table_1.xlsx-DGEA_TC_MNP_FC2_p001_membrane-gene
Caption: Click here for additional data file
Genes (265): ABCA1, ACSL1, ACSL4, ACTG1, ACTN4, ADA, ADGRE5, AGTRAP, AIF1, ANPEP, AOC1, APLP2, APOE, APP, AQP3, AQP9, ARHGAP10, ARID1B, ARL4C, ASGR1, ATP2B1, ATP6V1G1, AXL, BASP1, BLVRB, BST2, C1QBP, C5AR1, CA12, CADM1, CALCRL, CAMK2D, CCR7, CD14, CD163, CD1A, CD1C, CD2, CD200, CD207, CD274, CD2AP, CD300E, CD36, CD40, CD44, CD5, CD52, CD55, CD58, CD59, CD70, CD74, CD80, CD83, CD86, CD93, CDH1, CEMIP, CFP, CLEC10A, CLEC12A, CPNE3, CRLF2, CSF1R, CSF2RA, CSF2RB, CSF3R, CST3, CTSB, CTSL, CXCR3, CXCR4, CYBB, CYTH1, DAPP1, DLL1, DNAAF1, EBI3, ECE1, EEF1A1, EHD1, EMP1, ENPP1, ENTPD1, EREG, ERRFI1, ETS2, EZR, F3, FABP5, FCER1A, FCGR2B, FCGR3A, FCHSD2, FCN1, FGR, FLT1, FLT3, FN1, FNBP1, FPR1, FPR3, FYB1, GBP1, GBP4, GCSAM, GLUL, GNG2, GNG5, GPBAR1, GPBP1, GPR153, GPR157, GPR183, GPR65, GRK3, GSN, GYPC, HBEGF, HINT1, HLA-DPA1, HLA-DPB1, HLA-DQA1, HLA-DQA2, HLA-DQB1, HLA-DQB2, HLA-DRB1, HLA-DRB5, HMGB1, HSPA8, ICAM1, ICAM3, IFI6, IFITM1, IFITM2, IFITM3, IL1A, IL1RN, IL3RA, IL7R, ITGAE, ITGAX, ITGB1, ITGB8, ITM2B, JAML, JUN, LAMP3, LILRA4, LILRB2, LILRB4, LIMA1, LRRK2, LSP1, LST1, LTB, LY6E, MARCKS, MARCKSL1, MARCO, MCEMP1, MGLL, MMP14, MPZL1, MREG, MS4A6A, MSR1, MUCL1, MYO1F, NCF1, NDUFC2, NIBAN1, NINJ1, NKG7, NRP2, NT5E, OAS3, OLR1, OPN3, P2RY13, P2RY14, PAG1, PARP14, PDCD1LG2, PECAM1, PIK3AP1, PLAAT3, PLAUR, PLEK2, PMP22, PRAM1, PRNP, PTCH2, PTPN1, PTPRE, RAB13, RAB8B, RAB9A, RALA, RAMP1, RASGRP2, RASSF2, RFTN1, RGS1, RGS10, RHOB, RIGI, RIPOR2, S100A12, S100A8, S100A9, S1PR1, SDC2, SDC4, SELL, SEMA7A, SERPINB2, SIGLEC6, SLAMF1, SLC11A1, SLC15A4, SLC16A10, SLC20A1, SLC2A3, SLC39A10, SLC39A8, SLC7A11, SLCO4A1, SLCO5A1, SNX9, SOD1, SPINT2, SPN, SRI, STK17B, STXBP2, SUCNR1, SULF2, SUSD3, SWAP70, TACSTD2, TFRC, TGFBI, THBD, TLR10, TNF, TNFRSF1B, TNFRSF21, TNFSF10, TNFSF13B, TNFSF15, TRADD, TREM1, TRIP10, TRPM4, TSPAN13, TSPAN33, UBE2C, VAMP5, VAMP8, VMP1, VSIR, XCR1, YWHAH

Column: Table_8.csv--Gene
Caption: clusters, followed by a filtering step to select cell membrane protein coding transcripts ( **Table S8**)  Click here for additional data file
Genes (967): ABCC4, ABRACL, ACOT13, ACOT7, ACOT9, ACP5, ACTN4, ADAM12, ADAMDEC1, ADORA2A, AHNAK, AIF1, AIM2, AKAP13, ALCAM, ALOX5, ALOX5AP, ANAPC16, ANKLE2, ANKRD10, ANKRD11, ANKRD33B, ANP32B, ANP32E, ANPEP, ANTXR2, ANXA1, ANXA11, ANXA6, ANXA7, AOAH, AOC1, APEX1, APOC1, APOC2, APOL3, APP, ARAP2, AREG, ARGLU1, ARHGAP10, ARHGAP18, ARHGAP22, ARID1B, ARL4C, ARL8B, ARPP19, ARRB2, ASAP1, ASB2, ASMTL, ASPM, ATAD2, ATF3, ATF4, ATF5, ATOX1, ATP11C, ATP1A1, ATP6AP2, ATP6V1G1, AUTS2, AXL, B2M, BACC1, BASP1, BATF, BATF3, BCL2A1, BCL2L11, BCL2L14, BCL3, BCL6, BCL9L, BCO2, BET1, BHLHE40, BID, BIRC2, BIRC3, BIRC5, BLVRA, BMAL2, BMP2K, BORCS5, BTG1, BTG3, BTLA, BTN2A2, BZW1, C12orf75, C1QA, C1QB, C1QBP, C1QC, C1orf21, C1orf54, C1orf56, C3AR1, C6orf62, CA2, CACNA2D3, CACYBP, CADM1, CALCRL, CALHM6, CALM3, CAMK1, CAMK2D, CAPG, CARD16, CARHSP1, CASP1, CASP7, CBFA2T3, CBX3, CCDC126, CCDC28B, CCDC50, CCL17, CCL19, CCL22, CCL3, CCL3L1, CCL4, CCL4L2, CCNB1, CCNB2, CCND1, CCND3, CCNG2, CCR7, CCSER1, CD14, CD1A, CD1C, CD1D, CD1E, CD2, CD200, CD207, CD22, CD226, CD274, CD2AP, CD300A, CD302, CD33, CD37, CD38, CD40, CD44, CD47, CD48, CD5, CD52, CD53, CD55, CD59, CD63, CD68, CD69, CD70, CD80, CD81, CD83, CD86, CD9, CDC20, CDC42SE1, CDC42SE2, CDCA7, CDH1, CDK1, CDK2, CDK2AP2, CDKN1A, CDKN3, CDV3, CEBPB, CEBPD, CELF2, CENPF, CENPH, CENPK, CENPM, CENPU, CENPW, CENPX, CEP135, CEP350, CEP55, CERS6, CFLAR, CFP, CHAF1A, CHD3, CHML, CHPT1, CIB1, CIRBP, CKLF, CKS1B, CKS2, CLDN1, CLDND1, CLEC10A, CLEC12A, CLEC2B, CLEC4A, CLEC5A, CLEC9A, CLIC3, CLNK, CLPTM1, CLSPN, CMTM6, CNPY3, COQ7, CORO1A, CORO1B, COX5A, COXFA4L3, CPEB2, CPNE3, CPVL, CREBRF, CREG1, CRIP1, CRLF2, CSF1R, CSF2RA, CSF2RB, CSRP1, CST3, CST7, CSTA, CTNND1, CTSB, CTSC, CTSD, CTSS, CX3CR1, CXCL16, CXCL2, CXCL8, CXCL9, CXCR3, CXCR4, CYB561A3, CYB5A, CYB5R3, CYBB, CYRIA, CYSTM1, CYTH1, CYTIP, DAB2, DAPP1, DBN1, DCAF6, DCTPP1, DDIT4, DDX5, DDX6, DEK, DENND1B, DENND5A, DHFR, DNAJB1, DNAJB6, DNASE1L3, DNMT1, DRAP1, DSC2, DSTN, DUSP2, DUSP4, DUSP5, DUSP6, DUT, EBI3, ECE1, EDARADD, EEF1A1, EGLN3, EGR1, EIF1, EIF4A3, EIF5A, EML4, ENG, ENPP1, ENPP4, ENSA, ENTPD1, EPS15, EPSTI1, ERGIC1, ERICH1, ERP29, ETS1, ETV3, EZR, FABP5, FAM107B, FAM111B, FCER1A, FCER1G, FCGBP, FCGR2A, FCGR2B, FCN1, FDFT1, FEN1, FGL2, FILIP1L, FKBP1B, FLT3, FNBP1, FNIP2, FOS, FOSB, FOXO1, FOXP1, FPR1, FPR3, FSCN1, FSD1L, FTH1, FTL, FUCA1, FUZ, FXR1, FYB1, FYTTD1, G0S2, GABARAPL2, GADD45A, GADD45B, GAPT, GAS6, GBP1, GCHFR, GCSAM, GGCT, GINM1, GINS2, GLRX, GLS, GLUL, GMNN, GNAO1, GNAQ, GNB4, GNGT2, GPBP1, GPR132, GPR137B, GPR153, GPR157, GPR160, GPR183, GPR34, GPR65, GPR84, GPX4, GRAMD1A, GRINA, GRK3, GRSF1, GSTP1, GYPC, H1-10, H1-3, H1-5, H2AC19, H2AX, H2AZ1, H2AZ2, H4C3, H6PD, HAMP, HAT1, HBEGF, HCST, HDAC9, HELLS, HERPUD1, HIGD2A, HINT1, HIVEP1, HLA-A, HLA-B, HLA-C, HLA-DOB, HLA-DQA2, HLA-DQB2, HLA-F, HMGA1, HMGB1, HMGB2, HMGB3, HMGCS1, HMGN2, HMGN3, HMMR, HMOX1, HMSD, HNRNPAB, HSDL2, HSP90AA1, HSPA1A, HSPA1B, HSPB1, HSPD1, HSPE1, ICAM3, ID2, IDH2, IDO1, IDO2, IER2, IER3, IFI16, IFI30, IFI6, IFITM1, IFITM2, IFITM3, IFT25, IGSF6, IL10RA, IL13RA1, IL15, IL18, IL1A, IL1B, IL1R1, IL1R2, IL1RN, IL22RA2, IL2RG, IL32, IL3RA, IL4I1, IL7R, INSIG1, INSM1, IRF1, IRF2, IRF2BP2, IRF4, IRF7, IRF8, ISCU, ISG15, ISG20, ITGAE, ITGAL, ITGB1, ITGB3BP, ITM2B, ITM2C, IVNS1ABP, JAK1, JAML, JCHAIN, JPT1, JUN, JUNB, KCNK6, KDM2B, KIF16B, KIF2A, KLF4, KLF6, KMT2A, KPNA2, KYNU, LAD1, LAG3, LAIR1, LAMP3, LAPTM5, LCP2, LDHB, LDLRAD4, LGALS1, LGALS2, LGALS3, LGMN, LILRA1, LILRA2, LILRA4, LILRA5, LILRB1, LILRB4, LIMA1, LIMCH1, LIMD2, LIMS1, LITAF, LMNA, LMNB1, LMO2, LPP, LPXN, LRRFIP1, LRRFIP2, LRRK1, LSM4, LSM5, LSM6, LSP1, LST1, LTA4H, LTB, LUZP1, LY75, LYRM4, LYST, LYZ, MAD2L1, MAFB, MALT1, MAP3K1, MAP3K13, MAP3K14, MAP3K8, MAP4K4, MAPK8, MARCKS, MARCKSL1, MCM3, MCM4, MCM5, MCM6, MCM7, MDFIC, MED13L, MEF2C, MGLL, MGST1, MIF, MINK1, MKI67, MKNK1, MKNK2, MMD, MMP12, MMP14, MMP9, MND1, MNDA, MOB1B, MPEG1, MREG, MRPL17, MRPS6, MS4A4A, MS4A6A, MS4A7, MSL3, MT1X, MT2A, MTDH, MTHFD2, MTSS1, MX1, MX2, MYL12A, MYL6, MYO1G, MZT2A, N4BP2L1, N4BP2L2, NAA25, NAA38, NAAA, NABP1, NAIP, NAMPT, NASP, NAV1, NBEAL2, NCCRP1, NCOA7, NDE1, NDRG2, NECAP2, NECTIN2, NEK6, NET1, NFKB1, NFKB2, NFKBIA, NFKBIZ, NIBAN1, NINJ1, NKG7, NME1, NME4, NMRK1, NMT1, NOPCHAP1, NPC2, NPM1, NR3C1, NR4A1, NR4A2, NR4A3, NRIP1, NRP2, NTAN1, NUAK2, NUB1, NUCKS1, NUCLEOLIN, NUSAP1, ODC1, OPN3, ORC6, OSM, OSTF1, OTULINL, OXCT1, P2RY10, P2RY14, P2RY6, P2RY8, PA2G4, PAG1, PAICS, PALLD, PALM2AKAP2, PARK7, PARP1, PARP11, PCLAF, PCNA, PDCD1LG2, PEA15, PELI1, PHACTR1, PHF19, PHKB, PHLDA1, PHLDA2, PID1, PIK3CB, PIM3, PKIB, PLAAT3, PLAC8, PLAGL1, PLAU, PLAUR, PLD4, PLEK2, PLEKHA5, PLP2, PLVAP, PLXDC2, PLXND1, PMAIP1, PNISR, PNMA1, PNRC1, POGLUT1, POLD1, PPA1, PPDPF, PPM1K, PPM1N, PPP1R14A, PPP1R14B, PPP1R15A, PPP1R15B, PPP1R16B, PPT1, PPY, PRC1, PRDM1, PRDM2, PRDX1, PRDX2, PRDX6, PREX1, PRKDC, PRMT9, PSAP, PSD3, PSIP1, PSMA3, PSMB9, PSMC3, PSTPIP2, PTCH2, PTGDS, PTGIR, PTGS2, PTK2B, PTMA, PTMS, PTPN1, PTPRE, PTTG1, PXMP2, RAB11FIP1, RAB13, RAB21, RAB29, RAB30, RAB32, RAB5B, RAB7B, RAB8B, RAB9A, RABGAP1, RAD21, RAD51AP1, RALA, RAMP1, RAN, RANBP1, RAP1B, RAP2B, RASGEF1B, RASGRP2, RASSF4, RASSF5, RB1, RBBP7, REL, RELB, RFC4, RFTN1, RGCC, RGS1, RGS10, RGS11, RGS12, RGS2, RGS21, RIPOR2, RNASE6, RNASEH2C, RNF115, RNF130, RNF141, RNF144B, RNF145, RPA3, RUBCN, RUBCNL, RUFY3, RUNX3, RXRA, S100A11, S100A4, S100A6, S100A9, S100B, S1PR1, SAMSN1, SAT1, SCCPDH, SEC61B, SEL1L3, SELENOH, SELL, SELPLG, SEPTIN6, SEPTIN9, SERPINA1, SERPINB1, SERPINB6, SERPINB9, SERPINF1, SERPINF2, SESN3, SET, SFMBT2, SFT2D2, SGK1, SH3BGRL3, SHTN1, SIAH2, SIGLEC6, SINHCAF, SIPA1L1, SIRAL2, SIRPA, SIVA1, SLAMF7, SLAMF8, SLBP, SLC15A3, SLC16A3, SLC20A1, SLC22A23, SLC24A4, SLC2A3, SLC38A2, SLC41A2, SLC44A1, SLC6A6, SLC7A11, SLC7A7, SLCO2B1, SLCO5A1, SMAP2, SMARCA5, SMC2, SMC4, SMG1, SMS, SNN, SNRNP25, SNRPB, SNRPD1, SNRPE, SNRPG, SNX11, SNX22, SNX3, SOCS1, SOCS2, SOCS3, SOD1, SOD2, SOX4, SPECC1, SPIB, SPPL2A, SPRED2, SQSTM1, SRI, SRP19, SRSF7, ST3GAL5, ST8SIA4, STAB1, STAT5A, STK4, STMN1, STXBP2, SUB1, SULF2, SUSD1, SUSD3, SVIP, SWAP70, SYNGR2, SYNPO2, TACSTD2, TAGAP, TAMALIN, TANK, TAP1, TAP2, TBC1D4, TBC1D8, TBC1D9, TCF4, TFRC, TGFBI, THBD, THEMIS2, TIFAB, TIMP1, TK1, TLR10, TMC8, TMCC3, TMEM123, TMEM131, TMEM14A, TMEM150C, TMEM176A, TMEM176B, TMEM238, TMEM97, TMPO, TMSB4X, TNF, TNFAIP2, TNFAIP3, TNFAIP8, TNFRSF1B, TNFRSF9, TNFSF13, TNFSF9, TNIP1, TNIP2, TNNI2, TOMM5, TOP2A, TPMT, TPX2, TRADD, TRAF1, TRAF5, TRAFD1, TRAPPC5, TREML1, TRIB1, TRIM22, TRIP10, TRMT112, TRPM4, TSC22D3, TSPAN13, TSPAN33, TSTD1, TUBA1A, TUBA1B, TUBA1C, TUBB, TUBB1, TUBB4B, TUBB6, TVP23A, TXN, TXNIP, TYMS, TYROBP, UBD, UBE2C, UBE2F, UBE2S, UBE2T, UCP2, UGCG, UNC119, UPK3A, UPP1, UQCC2, USP12, UVRAG, VAC14, VAV3, VDAC3, VEGFA, VMO1, VOPP1, WARS1, WDFY4, WDR33, WDR76, WIPF1, WTAP, XCR1, YWHAH, YWHAQ, ZBTB10, ZBTB38, ZC3H7B, ZFAND5, ZFP36, ZFP36L1, ZFP36L2, ZNF267, ZNF292, ZNF331, ZWINT

Column: DataSheet_1.docx-2-Antigen
Caption: HT (n=8) were obtained at Lund University Hospital at the time of diagnosis ( **Table S1**)  Click here for additional data file
Genes (18): BTLA, CCR2, CCR7, CD14, CD163, CD19, CD207, CD274, CD300E, CD40, CD5, IL3RA, LAG3, PDCD1LG2, PTPRC, SDC2, TNFSF10, XCR1

Column: Table_6.csv--Unnamed_0
Caption: based on TNM classification of TCs ( Figures 3A-C ; Figures S3A, B and **Table S6**)  Click here for additional data file
Genes (746): ABHD17C, ABHD5, ABI3, ABRACL, ACKR3, ACP5, ACSL1, ACSL4, ACTG1, ADA, ADA2, ADAM19, ADAP1, ADAR, ADCY7, ADD3, ADGRE5, ADISSP, AGTRAP, AHNAK, AIF1, AKNA, AKR1A1, ALDH2, AMPD3, ANKRD13D, ANKRD22, ANKRD28, ANKRD44, ANP32B, ANPEP, ANXA5, AOAH, AP1S2, APOBEC3A, APOBEC3G, APOC1, APOC2, APOE, APOL6, AQP9, AREG, ARF6, ARHGAP18, ARHGAP45, ARHGAP9, ARHGDIB, ARHGEF1, ARID5B, ARL4C, ARL8B, ARPC3, ASAH1, ASAP1, ASGR1, ATF5, ATG16L2, ATOX1, ATP13A3, ATP2B1, ATP5MC2, ATP5MF, ATP6V0C, AXL, BAG1, BASP1, BAZ1A, BCAT1, BCL2L11, BHLHE40, BIN2, BIRC3, BLVRA, BLVRB, BNIP3, BNIP3L, BST2, BTG1, BTG2, C11orf21, C19orf38, C1QA, C1QB, C1QBP, C1QC, C1orf122, C1orf162, C1orf54, C3, C5AR1, CA12, CALHM6, CALM2, CALR, CAPG, CARS2, CAST, CAT, CCDC69, CCDC88B, CCL2, CCL20, CCL3, CCL3L1, CCL5, CCL8, CCNL1, CCNY, CCR7, CD163, CD1D, CD274, CD300E, CD302, CD33, CD36, CD37, CD38, CD40, CD44, CD52, CD55, CD59, CD63, CD69, CD74, CD81, CD82, CD83, CD86, CD9, CD93, CDA, CDC42EP3, CDKN1C, CELF2, CEMIP, CES1, CFD, CFP, CKLF, CLEC12A, CLEC7A, CLIC1, CMPK2, CNDP2, CNPY3, CORO1A, COTL1, COX5A, COXFA4, COXFA4L3, CPD, CPPED1, CRADD, CREG1, CRIP1, CRTAP, CSF1R, CSF3, CSF3R, CSGALNACT2, CSK, CSNK1E, CSRNP1, CST3, CST7, CSTA, CSTB, CTSC, CTSD, CTSH, CTSL, CTSS, CTSZ, CX3CR1, CXCL1, CXCL10, CXCL11, CXCL2, CXCL3, CXCL5, CXCL8, CXCL9, CXCR4, CYBB, CYP1B1, CYRIB, CYSTM1, DBI, DDX60, DENND10, DENND1B, DLL1, DNAAF1, DNAJB1, DNAJC3, DOK2, DRAM1, DRAP1, DTX3L, DUSP1, DUSP4, DUSP5, DUSP6, DYNLT1, EBI3, EDN1, EEF2, EGR1, EGR2, EIF2AK2, EIF3E, EIF4B, ELL2, EMP1, EPSTI1, EREG, ERICH1, ERO1A, ERP29, ERRFI1, ETV3, EVI2B, F3, FAH, FAM107B, FBP1, FBXL5, FBXO6, FCGR1A, FCGR2B, FCGR3A, FCGRT, FCN1, FES, FFAR2, FGD2, FGL2, FGR, FLOT2, FLT1, FN1, FNBP1, FNIP2, FOS, FOSB, FPR1, FPR3, FSCN1, FTH1, FXYD5, FYB1, G0S2, GABARAPL1, GABBR1, GADD45B, GAPDH, GAS7, GBP1, GBP4, GBP5, GCH1, GDI2, GIMAP1, GIMAP4, GIMAP7, GK, GMFG, GMPR, GNB4, GNG2, GNG5, GNS, GPBAR1, GPNMB, GPR137B, GPR157, GPR183, GRAMD1A, GRK2, GRK3, GRN, GSN, GSTK1, H1-2, H2AC6, HACD4, HAMP, HAPLN3, HAVCR2, HBEGF, HELZ2, HERC5, HES1, HES4, HIGD2A, HILPDA, HK3, HLA-DMA, HLA-DMB, HLA-DPA1, HLA-DPB1, HLA-DQA1, HLA-DQA2, HLA-DQB1, HLA-DRA, HLA-DRB1, HLA-DRB5, HMGB2, HNRNPH1, HNRNPU, HPCAL1, HPSE, HSD17B11, HSH2D, HSP90AB1, HSPA1A, HSPA1B, HSPA8, HSPB1, HSPE1, HVCN1, HYCC1, ICAM1, ICAM3, IDH2, IDO1, IER2, IFI16, IFI27, IFI30, IFI35, IFI44, IFI44L, IFI6, IFIH1, IFIT1, IFIT2, IFIT3, IFITM1, IFITM2, IFITM3, IGFLR1, IL18, IL1A, IL1B, IL1R1, IL1RN, IL23A, IL24, IL2RA, IL3RA, IL4I1, IL6, IL7R, INHBA, INSIG2, IRF1, IRF2BP2, IRF7, IRF8, ISG15, ISG20, ITGAL, ITGAX, ITGB1, ITGB2, ITGB8, ITM2B, IVNS1ABP, JAK1, JAK2, JAKMIP2, JAML, JMJD1C, JUN, JUNB, JUND, KCNE3, KCTD12, KDM6B, KLF10, KLF2, KLF4, KYNU, LAMB3, LAMP3, LAMTOR4, LAP3, LCP2, LGALS2, LGALS9, LIMD2, LMNB1, LPP, LRG1, LRRC25, LRRK2, LSP1, LST1, LTA4H, LTB, LY6E, LYSMD2, LYST, LYZ, MAFB, MAP3K1, MAP3K3, MAP3K8, MARCKS, MARCO, MCEMP1, MCOLN2, MEF2A, MEGF9, MET, MGST1, MGST3, MICOS10, MIDN, MIF, MIS18BP1, MMP1, MMP10, MMP12, MMP14, MMP19, MMP9, MNDA, MPEG1, MPZL1, MS4A6A, MSANTD3, MSR1, MT1E, MT1F, MT1G, MT1M, MT1X, MT2A, MUCL1, MX1, MX2, MYD88, MYL12A, MYO1F, MYOF, NAA38, NACA, NAP1L1, NAPA, NAPRT, NCF1, NCF2, NDRG1, NDUFA3, NDUFB2, NFAM1, NFAT5, NFE2, NFIL3, NFKB1, NFKBIZ, NINJ1, NLRP3, NME2, NMI, NOP53, NPC1, NPC2, NR3C1, NR4A1, NRGN, NRIP3, NT5C3A, NT5E, NUB1, NUP214, OAS1, OAS2, OAS3, OASL, OSBPL8, OSM, P2RY13, P2RY14, P2RY6, P4HA1, PABPC1, PABPC4, PAG1, PAK1, PALM2AKAP2, PAPSS2, PARP10, PARP14, PARP9, PARVG, PDE4B, PDE4D, PDE4DIP, PECAM1, PELI1, PFDN5, PGLS, PHACTR1, PHF11, PHLDA1, PHLDA2, PHPT1, PID1, PKN1, PLAC8, PLAUR, PLBD1, PLCB2, PLEKHO1, PLIN2, PLXNB2, PML, PMP22, PNP, PNPT1, POLE4, POU2F2, PPA1, PPBP, PPIA, PPIB, PPIF, PPM1F, PPM1K, PPP1R14A, PRAM1, PRDX1, PRNP, PSMA2, PSMA3, PSMA4, PSMA5, PSMB10, PSMB8, PSMB9, PSME1, PSME2, PSTPIP1, PTGES, PTGS2, PTMS, PTPN1, PTPN18, PTPRC, PTX3, PYCARD, QSOX1, RAB11FIP1, RAB13, RAB8B, RABGAP1L, RALA, RAN, RAP1B, RAPGEF2, RARA, RASGRP2, RASSF2, RBCK1, RBP7, RBX1, RCAN1, RCSD1, REL, RGL1, RGS1, RGS10, RGS11, RGS18, RGS19, RHOB, RIGI, RIN2, RIPOR2, RNASE1, RNF130, RNF144B, RNF213, RNH1, RNPEPL1, RRAS, RRP12, RSAD2, RTCB, RTN3, RUNX3, S100A12, S100A4, S100A8, S100A9, S100B, S1PR4, SAMD9, SAMD9L, SAMHD1, SAMSN1, SAP18, SCIMP, SCPEP1, SDC2, SDC4, SECTM1, SELL, SELPLG, SEPTIN7, SEPTIN9, SERPINB1, SERPINB11, SERPINB2, SERPINB9, SERPINF1, SERPING1, SFT2D2, SGK1, SHFL, SIRPB1, SLAMF1, SLAMF7, SLAMF8, SLAMF9, SLC11A1, SLC16A10, SLC24A4, SLC25A37, SLC39A8, SLC7A11, SLC7A7, SLCO2B1, SLCO4A1, SMAP2, SMCHD1, SMDT1, SMOX, SMS, SNAPC1, SNRPG, SNX3, SNX9, SOCS3, SOD2, SORL1, SP110, SP140, SPATS2L, SPINT2, SPN, SPP1, SRGAP2, SRP14, SSB, SSH2, ST14, ST3GAL1, STAT1, STAT2, STAT4, STAT6, STXBP2, SUB1, SULT1A1, TALDO1, TAP1, TAP2, TCEAL9, TCF7L2, TESC, TFRC, TGFB1, TGFBI, THBD, THBS1, TIMP1, TKT, TLE5, TLR1, TLR10, TLR4, TM4SF1, TMEM154, TMEM176A, TMEM176B, TMEM50A, TMPO, TMSB10, TMSB4X, TMT1A, TNF, TNFAIP2, TNFAIP6, TNFAIP8, TNFRSF1B, TNFRSF21, TNFRSF4, TNFSF10, TNFSF13B, TNFSF15, TNIP3, TRAF1, TRAF3IP3, TRIB1, TRIM22, TSC22D1, TSPO, TUBA1A, TUBA1B, TXN, TXNIP, TYMP, UBE2L6, UBE2R2, UBXN11, UCP2, UNC93B1, UPP1, UQCR10, USP15, USP18, UTRN, VAMP5, VAMP8, VASH1, VCAN, VEGFA, VMP1, VSIR, WARS1, WAS, WSB1, WTAP, XAF1, XRN1, YWHAH, ZFAND5, ZFP36, ZFP36L1, ZFP36L2
